Paper: PMC6404310
Source: Rummagene, which extracts columns of genes from supplementary tables. Genes are given as human symbols even where the study used another organism, and not in the table's order.

Column: 12885_2019_5422_MOESM4_ESM.docx-0-Gene_symbol
Caption: The 2**4**  Supplementary Materials and Methods: Figure S1-S4. and Tables S4-S9. (DOCX 859 kb)
Genes (48): SERBP1 SERPINA3 APOD APOA4 APOA1 CD44 C3AR1 C8B C7 SERPINH1 MASP1 C9 VWF SERPING1 APOE C5 CFD MRC1 APOB C8A C1QA SERPINB5 CFB APOL3 C4BPB C2 C4BPA CFH C1QC APOC1 APOC2 VTN SERPINB1 SERPINF1 CFI SERPIND1 SERPINA1 C6 CFP APOA2 SERPINB2 APOC3 C1QBP SERPINI1 C8G CLU C1QB A2M

Column: 12885_2019_5422_MOESM4_ESM.docx-2-Gene_names
Caption: The 2**4**  Supplementary Materials and Methods: Figure S1-S4. and Tables S4-S9. (DOCX 859 kb)
Genes (11): GAPDH C4BPB CFH CFI C7 C4A C9 C4BPA C6 C3 C5

Column: 12885_2019_5422_MOESM4_ESM.docx-3-Official_Symbol
Caption: The 2**4**  Supplementary Materials and Methods: Figure S1-S4. and Tables S4-S9. (DOCX 859 kb)
Genes (30): APOB SERPINF1 C9 APOE C8G C5 APOA4 SERPINA3 PCNA SERPINH1 APOA1 C4BPA MRC1 SERPINC1 CD44 APOC1 C8B SERPIND1 APOA2 CLU C3 A2M VWF APOC3 APOD CFH HSP90B1 SERPINA1 VTN C1QBP

Column: 12885_2019_5422_MOESM4_ESM.docx-5-Official_Symbol
Caption: The 2**4**  Supplementary Materials and Methods: Figure S1-S4. and Tables S4-S9. (DOCX 859 kb)
Genes (36): C5 APOC3 CFI C7 C1QBP APOA2 CLU A2M VWF APOE C3 CD44 ITGAM CFH APOA4 SERPINH1 C4BPA HSP90B1 PCNA APOD SERPINC1 SERPINA3 ITGAX SERPINA1 APOB APOA1 MRC1 C6 C8G VTN APOC1 ITGB2 C8B SERPIND1 C9 SERPINF1

Column: 12885_2019_5422_MOESM4_ESM.docx-6-Gene_symbol
Caption: The 2**4**  Supplementary Materials and Methods: Figure S1-S4. and Tables S4-S9. (DOCX 859 kb)
Genes (50): C1QBP C4BPB APOA4 ITGA1 C3 CD46 C6 C1QC SERPING1 MASP2 CFB VTN CRP C1QB C9 C4A MBL2 MRC2 CFH C4B C8G APOC1 FHL1 C2 SERPINC1 HSP90B1 SERPINH1 C1QA APOA2 VWF C3AR1 MASP1 CLU SERPINF1 CFI C4BPA SERPINA1 C7 C8B SERPINA3 PCNA APOE CFD ITGB1 MRC1 C5 VSIG4 CD55 CD59 CD44

Column: 12885_2019_5422_MOESM2_ESM.xlsx-Reference_6-Reference
Caption: The **2**  Table S2. Datasets of expression levels of complement proteins extracted from published publications. (XLSX 84 kb)
Genes (14): APOD APOC1 C4BPA C1QA C1QC APOL1 APOA2 APOA4 APOB APOA1 APOH C1S C1QB APOE

Column: 12885_2019_5422_MOESM2_ESM.xlsx-Reference_11-Reference
Caption: The **2**  Table S2. Datasets of expression levels of complement proteins extracted from published publications. (XLSX 84 kb)
Genes (18): C7 A2M CD44 CFI C4A C4BPA C6 CLU VWF C1R C2 CFH C3 CFB VTN C4BPB C8A C8B

Column: 12885_2019_5422_MOESM2_ESM.xlsx-Reference_39-Reference_39
Caption: The **2**  Table S2. Datasets of expression levels of complement proteins extracted from published publications. (XLSX 84 kb)
Genes (9): SERPINB2 SERBP1 VWF APOC3 SERPINB5 C4BPA APOC1 APOA2 APOC2

Column: 12885_2019_5422_MOESM2_ESM.xlsx-A-Reference
Caption: The **2**  Table S2. Datasets of expression levels of complement proteins extracted from published publications. (XLSX 84 kb)
Genes (16): MASP1 A2M SERPINE2 CD46 CD81 CFB CD44 C3 CFI APOB CD59 C1R C9 C5 APOE SERPINB1

Column: 12885_2019_Article_5422.nxml--Gene_symbol
Caption: of these components were extracted from these datasets in the relevant references (Additional file **1**)  Proteogenomics profiling of the expression of complement and complement-related components in patients with lung cancerC1sC1rC1QAC1QBC1QCC2C4/C4a, b, d●MASP1CFDCFPCFBC3/C3c, bC5C6C7C8AC8BC8GC9C1NHC1QBPCFIC4BPAC4BPBCFHCLUVTNVWFSERPINA1SERPINA3CD55/DAFCD59/MACCD44CD46/MCPCD35/CR1CD21/CR2ITGAM/CR3ITGAX/CR4ITGB2/ CR3MRC1C3AR1CD88/C5AR1VSIG4/C3bRCD93/C1QR1APOA1APOA2APOA4APOBAPOC1APOC2APOC3APODAPOEAPOL3A2MSERPINB1SERPINB2SERPINB5SERPIND1SERPINF1SERPINH1SERPINI1SERBP1
Genes (22): CFP C4BPA C8A CFD C9 C8B C7 C8G CFB C5 C1QB MRC1 CFH C3AR1 C2 C1QA C1QBP C4BPB CFI C1QC C6 SERPING1

Column: 12885_2019_5422_MOESM1_ESM.xlsx-Reference_1-Table_S1_Datasets_of_microarray-based_transcriptomic_and_RNA-Seq_analysis_extracted_from_published_publications; 12885_2019_5422_MOESM1_ESM.xlsx-Reference_1-Unnamed_1
Caption: The 24 independent datasets obtained from lung cancer microarrays (GSE43458, GSE5983**1**)  Table S1. Datasets from microarray-based transcriptomic and RNA-Seq analyses extracted from published publications. (XLSX 166 kb)
Genes (46): SERPINB8 MRC1 C4BPB C1QA CD59 APOD C1R SERBP1 SERPINB5 C8B APOL2 C1QBP A2M CD93 SERPING1 C5 APOC1 SERPINB9 C1QTNF3 C1S SERPINE1 C1RL SERPINB1 SERPINI1 APOO C2 VSIG4 CD55 CLU C5AR1 C1QB CD44 SERPINE2 C4BPA CFH C3 SERPINF1 APOL3 CFI SERPIND1 CD46 SERPINA1 APOH C7 C3AR1 VWF

Column: 12885_2019_5422_MOESM1_ESM.xlsx-Reference_2-Unnamed_1
Genes (53): C5AR2 SERPINB10 C1QTNF3 SERPINA11 CFI APOC1 C4B MRC1 MRC2 SERPINB8 MASP1 SERPINA7 CFP APOA2 C4A VSIG4 C6 APOB MCPH1 CD93 VWF SERPING1 A2M C8G SERPINB12 APOC2 C1QTNF6 APOH APOA1 APOD C5AR1 C1QTNF2 CR2 CD44 SERPIND1 CFB SERPINB2 C1QC VTN C1QTNF1 APOE C1RL APOF SERPINE1 C7 CLU APOC4 SERPINI1 C3AR1 C1QB C1QA CD55 SERPINB5

Column: 12885_2019_5422_MOESM1_ESM.xlsx-Reference_3-Reference_3_Expression_Atlas_version_3_1; 12885_2019_5422_MOESM1_ESM.xlsx-Reference_3-Unnamed_1
Genes (52): SERPINB3 C3 CD93 C1RL CFH SERPINB1 SERPINB13 MRC1 CFD SERPINE2 APOH APOC1 CR2 A2M SERPINI2 MRC2 C8B C1R SERPINB8 CR1 SAA1 C1QB SERPING1 CLUL1 VTN C6 SERPINB9 C1QA C1QC SERPINE1 C7 SERPINF1 SERPINB10 CLU SERPINH1 SERPINB5 C1S FHL1 SERPINB2 SERPINB4 CD81 C5AR1 SERPINB11 SERPINB7 VWF CFI SERPINI1 C4BPA SERPINA1 VSIG4 CD55 C3AR1

Column: 12885_2019_5422_MOESM1_ESM.xlsx-Reference_4-Reference_4_Expression_Atlas_version_3_1; 12885_2019_5422_MOESM1_ESM.xlsx-Reference_4-Unnamed_1
Genes (27): VSIG4 C7 C1QB C1S C4BPA C8B APOD C5 CFD C1QTNF7 C5AR1 SERPINB13 C3 CD93 SERPINH1 APOC1 SERPINB2 SERPINA1 VWF C2 CD55 A2M C1QC MRC1 CFH CLU C1QA

Column: 12885_2019_5422_MOESM1_ESM.xlsx-Reference_9-Unnamed_1
Genes (24): SERPING1 SERPINB11 APOC1 CD55 MRC2 SERPINB9 MRC1 C1QTNF7 C6 SERPINB12 C4B SERPINB8 C3 C5AR2 SERPINE2 SERPINB5 CLU SERPINB2 CFH SERPINF1 SERPIND1 SERPINE1 C1RL C7

Column: 12885_2019_5422_MOESM1_ESM.xlsx-Reference_10-Reference_10_Expression_Atlas_version_3_1; 12885_2019_5422_MOESM1_ESM.xlsx-Reference_10-Unnamed_1
Genes (54): C1R APOA1 CD46 CD44 C1QC MASP1 SERPINA5 C1QTNF4 CFI C4BPA C1QA C6 C5AR1 APOLD1 APOL4 CLU APOL6 CFD VSIG4 SERPIND1 C5 SERPINA1 SERPING1 SERPINB1 CFH CD59 SERPINC1 APOB CD93 CD81 APOC1 C2 FHL1 C1QTNF2 MRC1 SERPINB8 C1RL APOL2 APOL1 C1QTNF6 APOC3 CD55 APOO C1QB APOE APOA4 SERPINB6 C1QTNF7 C7 APOL3 C1S A2M VWF SERPINA6

Column: 12885_2019_5422_MOESM1_ESM.xlsx-Reference_13-Reference_13_Expression_Atlas_version_3_1
Genes (121): MASP1 C8G SERPINE1 SERPINB2 PCNA CFHR2 APOL2 SERPINA1 CFD SERPINF2 SERPINH1 APOL6 APOF C8B SERPINI1 VSIG4 C1S APOL4 C1QTNF1 CFH C1R SERPINB1 SERPINA10 C3AR1 C6 A2M C1QTNF8 C1QTNF9B C1QL2 SERPINB4 C1QL3 SERPINB8 SERPINB7 C1QL4 C3 SERPIND1 SERPINA2 C1QB APOA4 SERPINB11 APOC3 APOH SERPINA7 C2 C1QTNF2 APOLD1 C1QTNF9 C5AR1 APOC1 C1QTNF6 APOO SERPINB6 HSP90B1 APOA5 APOL1 C8A SERPINB9 SERPINA11 MRC2 SERPINA5 MRC1 SERPINB3 APOM CLU C1QTNF3 C1RL SERPINC1 CFB C9 C1QTNF7 CD46 APOB SERPINB12 SERPINB13 SERPINA12 C1QBP C5 MASP2 C7 SERPINA6 C1QA CFHR4 C1QTNF5 APOA2 SERPINB10 SERPINA3 APOL3 SERPINE2 CLUL1 CD55 C1QC SERPINA4 APOD C4A VTN APOC4 SERPINB5 SERPINI2 VWF APOA1 SERPINE3 CFHR1 CFHR5 CD81 SERPING1 CFHR3 C4BPA CD44 APOC2 CD59 APOL5 C4B CFP SERPINA9 C1QTNF4 C4BPB APOOL CFI C1QL1 APOE SERPINF1

Column: 12885_2019_5422_MOESM1_ESM.xlsx-Feference_14-Reference_14_Expression_Atlas_version_3_1
Genes (15): CFH C1QA C5AR1 APOL3 SERPINA1 C1QC SERPINA3 CD44 C1QB SERPINB1 SERPINF2 CFD CD55 SERPING1 C1QTNF1

Column: 12885_2019_5422_MOESM1_ESM.xlsx-Reference_15-Reference_15
Genes (37): SERPINA1 C1QTNF7 C8B SERPINB12 SERPINB11 SERPINE2 VWF C8G CFD C4BPA APOL3 C1QTNF2 APOH C4BPB C1QTNF1 C7 C3 SERPINB2 SERPINB5 C9 SERPINB10 SERPING1 SERPINB3 C6 SERPINI1 SERPINB13 SERPINB4 MRC1 CFP SERPINB7 C1QA SERPINI2 A2M CD55 SERPINA5 APOC1 VSIG4

Column: 12885_2019_5422_MOESM1_ESM.xlsx-Reference_16-Reference_16
Genes (20): VWF C1QA APOC1 CD93 MRC1 SERPINB9 APOL3 C1QBP C1QB CLU SERPING1 A2M CFD SERPINH1 SERBP1 C5AR1 VSIG4 SERPINE2 C7 CD46

Column: 12885_2019_5422_MOESM1_ESM.xlsx-Reference_18-Unnamed_1
Genes (13): CFD C5AR1 APOLD1 MRC1 C7 VSIG4 VWF C4BPA SERPING1 CD93 C1QB A2M CLU

Column: 12885_2019_5422_MOESM1_ESM.xlsx-Reference_27-Reference_27_Expression_Atlas_version_3_1; 12885_2019_5422_MOESM1_ESM.xlsx-Reference_27-Unnamed_1
Genes (14): C5AR1 CFD VSIG4 VWF CD55 SERPIND1 SERPING1 CFP C7 CD93 APOL3 C1QTNF7 MASP1 CLU

Column: 12885_2019_5422_MOESM1_ESM.xlsx-Reference_28-Reference_28_Expression_Atlas_version_3_1; 12885_2019_5422_MOESM1_ESM.xlsx-Reference_28-Unnamed_1
Genes (16): C7 C6 CR2 MRC1 C1QTNF7 C4BPA VWF APOBEC4 APOL3 SERPINE2 C8B A2M VSIG4 SERPINB5 CFD CD93

Column: 12885_2019_5422_MOESM1_ESM.xlsx-Reference_29-Reference_29
Genes (20): VSIG4 CFP C1QTNF7 C7 CR2 CFB CLU C5AR1 A2M SERINC2 VTN APOLD1 C1QTNF2 SERPINB2 C4BPB SERPING1 VWF APOL3 SERPIND1 CFD

Column: 12885_2019_5422_MOESM1_ESM.xlsx-Reference_42-Reference_42_Expression_Atlas_version_3_1
Genes (17): APOD APOA2 VWF C2 ITGAX APOC1 CD44 C1QA CFI C1QC CFD VTN C3AR1 CLU MRC1 CD93 C1QB

Column: 12885_2019_5422_MOESM1_ESM.xlsx-A-Unnamed_1
Genes (42): MRC1 C4BPA CFI SERPINB11 CD55 C3AR1 SERPING1 C2 APOH C3 VSIG4 CR2 SERPINB3 SERPINI1 CD81 SERPINE2 SERPINB2 SERPINB5 SERPINH1 CFH CFD MRC2 SERPINE1 SERPINB1 C5AR1 SERPINB9 SERPINB8 SERPINF1 A2M CR1 APOD C1R SERPINB7 CD93 C1QA SERPINB4 CLU C1S SERPINA1 C5 C1QB APOC1

Column: 12885_2019_5422_MOESM1_ESM.xlsx-B-Reference_Expression_Atlas_version_3_1; 12885_2019_5422_MOESM1_ESM.xlsx-B-Unnamed_1
Genes (23): CD81 C7 MRC1 CLU C1QB VWF C5AR1 VSIG4 SERPINE1 CFD C1QA CD55 APOE CD44 A2M SERPINE2 CD59 SERPING1 APOLD1 CR2 CD93 SERPINB4 C4BPA

Column: 12885_2019_5422_MOESM1_ESM.xlsx-C-Reference_Expression_Atlas_version_3_1; 12885_2019_5422_MOESM1_ESM.xlsx-C-Unnamed_1
Genes (15): APOH VTN CLU C4BPA APOD SERPINB8 SERPINE1 SERPINB9 SERPINB5 C1S SERPINE2 SERPINB1 SERPINB2 SERPINF1 C5

Column: 12885_2019_5422_MOESM1_ESM.xlsx-D-Reference_Expression_Atlas_version_3_1; 12885_2019_5422_MOESM1_ESM.xlsx-D-Unnamed_1
Genes (16): CLU SERPINA6 APOL6 C1S APOH CFD C3 C1QTNF6 CD44 C1QTNF1 CFH C1R C5AR1 C1RL SERPINA1 CFI

Column: 12885_2019_5422_MOESM1_ESM.xlsx-G-Reference_Expression_Atlas_version_3_1; 12885_2019_5422_MOESM1_ESM.xlsx-G-Unnamed_1
Genes (26): APOL1 APOL2 CD93 C1S APOE SERPINE2 SERPINB6 APOBEC3F SERPINA1 C1R SERPINB8 SERPING1 APOL3 APOL6 FHL1 C3 C1RL CFH SERPINB9 APOC1 SERPINE1 APOM APOOL SERPINB1 C3AR1 CD55

Column: 12885_2019_5422_MOESM1_ESM.xlsx-H-Reference_Expression_Atlas_version_3_1; 12885_2019_5422_MOESM1_ESM.xlsx-H-Unnamed_1
Genes (41): C1S C7 CFI APOOL SERPIND1 CD44 FHL1 C1RL SERPINB9 APOE SERPING1 CD46 C2 C1QTNF2 SERPINE1 SERPINB1 APOC1 CLU C5AR1 C3 SERPINB11 MRC1 APOL6 CD81 APOLD1 A2M MRC2 SERPINI1 CFH APOD APOL3 SERPINB5 CFD C1QTNF1 APOL1 SERPINF1 SERPINB2 CD55 SERPINH1 C1R APOM

Column: 12885_2019_5422_MOESM1_ESM.xlsx-I-Reference_Expression_Atlas_version_3_1
Genes (18): VWF CFD MASP1 APOLD1 SAA1 C5AR1 CFB CD55 MRC1 VSIG4 C5 CFP C1QTNF7 APOD C4BPA C7 CLU C1QTNF2

Column: 12885_2019_5422_MOESM3_ESM.xlsx-A-Unnamed_1
Caption: The 24 independent datasets obtained from lung cancer microarrays (GSE4**3**)  Table S3A. Proteogenomics profiling of the expression of complement and complement- related components in patients with lung cancer. Table S3B. Median mRNA and protein levels in tissues and protein levels in serum. (XLSX 46 kb)
Genes (47): CLU C1QA MRC1 SERPIND1 SERPINB5 C1QB CFH MASP1 C4BPA APOE C8B SERPINF1 A2M C7 APOD CD44 CFD C8G C5 SERPINB2 C9 SERPINB1 C2 APOB APOC1 SERPINH1 APOC2 VWF C1QC APOA1 SERPINI1 VTN C8A C3AR1 C6 APOL3 APOA4 APOA2 CFB C4BPB CFP SERPINA3 SERPINA1 CFI APOC3 SERBP1 C1QBP

Column: 12885_2019_5422_MOESM3_ESM.xlsx-B-Tabls_S3B_Median_of_mRNA_level_and_protein_levels_in_tissue_and_protein_level_in_serum
Genes (54): APOA4 APOL3 SERBP1 C6 SERPINF1 APOB CD93 C8G APOD C4BPA VTN CR1 SERPINI1 CFH APOC2 SERPING1 SERPINH1 C1QB C1QBP A2M APOC1 C2 C5AR1 APOA1 SERPINA3 CFB SERPINA1 CFP C8B C3 C7 APOA2 CFD MRC1 C8A VWF C3AR1 MASP1 SERPINB5 C5 C1QC SERPIND1 CLU SERPINB2 CD44 C4BPB CR2 CFI C4A APOE C9 C1QA APOC3 SERPINB1
